Paper: PMC5652779
Gene lists read by software from the paper's tables and supplementary files (Rummagene). Names were converted to human gene symbols, whatever the organism studied; row order is not kept.

Column: oncotarget-08-77268.nxml--Gene
Caption: number, while depletion of TFF3 decreased Ishikawa total cell number over a period of **1**  qPCR analysis for the mRNA levels of various genes associated with oncogenic progression of EC cells with either forced or depleted expression of TFF3Forced expression of TFF3Fold changeCCND1ATMCCNE1CDK2CDK4CDKN1ACDKN2ACHEK2MDM2S100A4TP53CDKN1BAPAF1BCLAF1BAK1BADBCL2BCL2L1CASP7TERTTNFRSF10BMETNME1PLAUSERPINE1TWIST1VIMFN1OCLNCTNNA1CTNNB1CTNND1CDH1CD44SNAILCDH2ALDH1
Genes (37): SERPINE1, CDKN1B, PLAU, TWIST1, MET, NME1, CDH1, CTNNB1, BCL2, ALDH1A1, CDKN1A, BCL2L1, BCLAF1, TERT, VIM, SNAI1, ATM, FN1, CD44, TNFRSF10B, CDK4, CDKN2A, APAF1, CASP7, CCNE1, CTNND1, CCND1, OCLN, MDM2, S100A4, CDH2, BAK1, CDK2, TP53, CHEK2, BAD, CTNNA1
